Paper: PMC5670244 (part 12 of 24)
Source: Rummagene, which extracts columns of genes from supplementary tables. Genes are given as human symbols even where the study used another organism, and not in the table's order.

Column: 41598_2017_15221_MOESM6_ESM.xlsx-GlattOut-Unnamed_91
Caption: The constructed network contained 21**5**  Supplementary Table 5
Genes (773): PIK3R2 DCTD ZNF267 TECR ZFYVE16 RAP2B SEC16A SFT2D1 LMAN1 RRP12 PAQR6 RALY NR1D2 GRINA NAE1 CHD1L CFAP97 GTF3C3 HIPK3 NAA15 STAT5A STAT6 NADK2 SNX22 STRADA YIPF6 PYROXD1 SLC27A3 ZNF30 KHNYN SPI1 PEX2 RAD23B FGD3 SUOX TSNAX OAZ2 CTDSP1 TOMM40 SLC71A1 PURA PHB1 SERPINB1 CARNMT1 NUP210 RPL4 UGP2 MFSD6 PWWP2B MALT1 CNOT12 NRBF2 RPL35 FCGR2A PIK3CG LRP10 CTDSP2 TNFRSF1A ZNF518A POT1 INTS7 PLEKHG3 NLRP1 SNX17 ELP2 XKR8 RAF1 GRK6 ZMPSTE24 STX3 DENND5A OSTC GNB2 USP11 CYRIB IGF1R H1-2 NRM MRPS12 TAF3 FLAD1 GIPC1 SNUPN UBAP2 SP100 GLT1D1 USP13 TMEM127 PEX3 NCF2 WDR26 ZNF213 IMP4 LRRC20 UNC13D CMTM2 RPP38 KLF3 GGA2 CDK5RAP1 MAU2 RPS7 PDXDC1 TCEA1 GIMAP7 HIRIP3 DROSHA ZNF813 TRIM68 LTBR SLC26A2 RRP8 TREML2 DEDD2 TFB2M ZFAND6 FTL OSTM1 RASGRP4 PRPF19 PKNOX1 SLC17A5 ABRAXAS1 NFKBIA CSF2RB ELK4 DYRK4 HBP1 SDCBP CTU2 ZC3H11A IRS2 TRAPPC8 RPL10A GCA SH3BP2 NCOA2 ZNF45 USP9Y PAQR8 RDH11 TIGIT SLC11A2 PLEK RELL1 YAE1 ELF2 RAB7A RBP7 TRIM11 TUBA8 SRSF8 KIAA1143 SDF4 SNRPB MDH1 PPM1A PAFAH2 BUD23 PHF21A ZMYND11 SACS PIK3CB LETM1 UBE2W SMG6 RMI1 DDX27 DYSF RASA3 SMPD4 TXNL4B CFAP298 EXOG GPD1L RARA PEX1 RPL37A ZNF395 ZNF514 SHISA5 TDRD3 NFATC2IP SIRT2 YIPF3 ZBTB7B SPAG9 WAS VTA1 C5AR1 SNRPF CYCS IFRD1 SGTB ZNF516 NUAK2 OCIAD2 ZNF148 SART1 HMGN3 POLR3A NARS2 WIPF2 CHST15 PPP1R8 TRAF5 GCLC TSR2 G3BP1 RNF220 ZNF26 OLA1 SPN VASP H2AC18 SMARCAD1 IFITM2 RPL22 DIS3L FAM131A SMNDC1 RASSF2 SSH2 UBAC1 UBE2G2 PJA2 SNRPB2 TIPE2 SOS2 MRPS18B FCRL3 MTBP MRPS21 H2AC6 ZDHHC5 SP1 SEMA4F TNRC18 MTRR RTN4 WBP2 TXN NBEAL2 USP4 NUMA1 CYRIA SLC40A1 ITPRIP STAU1 ZMYND19 CR1 CYP4F3 SNAPC3 DDB2 SHOC2 PINX1 PPP1R3B UPP1 PRP4K SMPD1 GRAMD1A KANSL2 SRSF10 CKAP5 GOLGA7B SUSD6 SPSB3 RPS6 RAB11A THNSL1 IP6K1 GALNT4 SLAIN2 HYCC2 MSN CEMIP2 GPATCH2 SMCHD1 PLEKHM2 SVIP VAMP3 MED24 INTS4 UTP23 TMCC3 MICAL1 WDR45 FPR1 DYRK2 SIT1 UFL1 LYN SNX4 GOSR2 PREX1 PTEN CHMP2A DOK3 SAP30BP USP16 FCGRT RPL27A MLX SLC25A38 EIF2B5 RERE CTBS NUCKS1 MBNL3 TAF6L MXD4 SCMH1 PER3 UBTD1 KIF5B EHD1 MTRF1 CMTM1 RBBP7 TSC22D4 USP3 FKBP15 TFE3 PSENEN ESF1 PLIN3 RABL3 MIDN DCAF1 PRXL2A PDHA1 CRK CELSR3 NPEPPS FEM1C NAT1 USP32 IARS1 RAB3D TBC1D3 TEC POMGNT1 MTMR2 STXBP2 DHX35 TNNI2 UBAP1 IMMT CHMP1B OXCT1 PIK3R1 PPAT LAMP2 SUPT16H RAB8B RIMKLB TPI1 HNRNPH1 RPS4X TIMM13 GAB1 SLC16A3 PIP4P2 YEATS4 PFKFB3 TMCO1 SF3A3 ZDHHC18 POLR1E PIK3C3 CAPRIN2 PLBD2 CAB39 CPD MRPS28 SPIB RPL7A STAT5B RNF144A CHIC2 PTBP3 USP48 TLR6 KDM7A GPATCH4 ST6GAL1 NPC2 CXCR1 FOXO3 CCND2 STX10 TSPYL4 SLC22A15 SLC19A1 COX10 NOL6 MPZL3 MCPH1 MIMS1 NMT2 SLC33A1 MRPL1 MARK2 YPEL5 RASSF3 RAN TAB2 NKRF MUL1 SUCLA2 TMEM109 RTN3 RPS4Y1 PAK2 RPS6KA1 LRRK2 RBM28 PITPNM2 IGFBP4 DDX21 CPAP ELP3 DNPEP KIAA1191 IFFO2 NUBPL TTLL1 UBR2 PPM1D RRM2B DIMT1 TBC1D14 RNF24 CD96 SCAF11 MRPS18A SLC6A6 MPV17 OGFOD1 ZNF707 KDM6A SUPT3H GNA15 USP28 XPO6 MMAA ZNF697 ZNF557 RBM47 SMARCD3 XRCC5 MRPS35 IVD H3-3B TTF1 ZFY SH3BP5L DNAJC2 ZW10 SNAP23 FAR1 KDM4C GNAI3 MRPL9 CFAP44 HELQ RAP1A PADI4 IL7R NUCLEOLIN TSEN15 POC5 MAPKAPK2 ESYT1 SBF2 MTR RSPH14 ZSCAN12 ZNF354C NLK SEC14L1 SKAP2 NDEL1 PRKCD UPF1 SLC35A3 ZBTB1 LIPT1 IFNAR2 SLC25A12 RGS14 MARK3 CMTR2 MTHFD2L PRKAR1A GSPT1 TMEM167B ZDHHC7 FCAR CRLF3 PLEKHB2 ZNF416 NUFIP2 NOP58 FAF1 GGA3 OSBPL11 IL21R DICER1 FBXO33 UBE2B GRB2 EIF4EBP2 STN1 ITGAX PIK3CD SETX MAP2K3 RHBDD1 UBE2O TUBG2 HAUS4 RWDD2A RPS27 ZNF146 CDA ZDHHC6 TPD52 RYBP KAT6A RPS12 PITRM1 SPTAN1 EXOSC7 MSL1 RPS13 PFKM PSMC1 ZNF408 MYADM LONRF1 VPS41 FAM76A ZNF618 PAAF1 NFE2 PARP1 GFER NAA30 PPIA OSBPL2 YARS2 MEGF9 MGAM LSM11 SLCO3A1 VNN1 RASGRP1 COP1 STK3 RNASEH2B NFAM1 IFT74 TTC33 ZNF639 IL6R VMP1 RRAGB ROCK1 LCK RPS27A RPS18 ICOS SLC44A2 UHRF2 GLIPR2 SAP30L SIKE1 DCAF12 IDS RXRA XRN2 XPO4 RHOT1 ZNF235 CCDC88C TBPL1 CYB5A EI24 PLCG2 ZAP70 FLOT1 TMCC1 SKAP1 RPL5 TOPORS DGLUCY FTSJ1 RIT1 HCLS1 PYCR2 EXOSC8 FBXW8 SIRPA GOLGA2 KIF20B KMT5B TNK1 RFTN1 FHIP2A ZER1 TXLNG PPM1B FMNL1 ZNF680 ETAA1 PSMD9 HSPA9 CEPT1 ELP4 ZNHIT6 WDFY3 KLHL20 RAB5A RPL7 TATDN1 UBL7 RETREG2 SLC24A1 R3HDM4 TRIM37 RP2 RPL39 VRK3 WDR90 ZNF517 SUGT1 SKA2 VDAC2 FOXJ2 SLC35H1 ZNF383 DHX15 TRIM25 PTCD3 RAB24 ZFAND3 PPP1R12A KIAA0232 MRPS31 LMTK2 NUP98 ZNF226 SIRPB1 FAM133B LIN9 KPNA1 SCYL1 LHFPL2 NCR3 MTMR3 ZC3H3 COX11 SH3YL1 PAFAH1B1 MRTO4 P4HA1 TMEM87A ZNF320 NPEPL1 ZFP3 TMPO CXCR2 RHOG S100P RPS23 RPS21 NCOA4 NUP155 ZNF25 ZNF460 CALCOCO1 SETDB2 SEC23IP EXOSC2 EVI2A MAP3K4 SRGN WWP2 STAT3 TRIM59 IMPDH1 PBX2 PDE7A TAOK3 MNAT1 CLOCK PSAP NR3C1 RAD21 SIDT1 PHF20L1 HERPUD2 TALDO1 KDM6B POLD2 KIFC2 PXN PPP2R3C DDIT3 PRKACA PRMT3 TMEM126A ITPR3 MARF1 LIMK2 KIF13A MYO1F ITGB7 RFWD3 PTAFR KDM4B DDX24 RNF149 PCBP1 FLII PMM1 SRP54 NPL FBXO25 IL1R1 DBNL REPS1 UBE2V2 KCTD2 TCAF1 NLRP12 ATOSB SNX3 CEACAM3 DDX18 MYL12B PINK1 UNC93B1 BRD3OS PRPSAP2 KIF3C MED18 HSF2 YPEL3 DCP2 KIAA0319L SBDS FARSA CDKAL1 GABARAPL2 RPF1 TMUB1 NUMB TPD52L2 RTTN CD93 WAC RNF111 CASD1 MXD1 PYHIN1 TPCN2 TRMT11 OSGIN2 TRA2B METTL14 LPXN

Column: 41598_2017_15221_MOESM6_ESM.xlsx-GlattOut-Unnamed_93
Caption: The constructed network contained 21**5**  Supplementary Table 5
Genes (758): IL17RA THOC2 H3-3B TRIM21 SMARCAD1 TLR1 EXOG ZNF519 LUZP1 DDX3X CTBS SEC31A SPOPL RPS4X RXRA LRRC40 KDM6B STRN TBC1D31 TNIP2 JPT1 TSC22D4 KLHL21 RUNX3 SEC22A PRKAR1A ZAP70 IRAK3 EXOSC10 LAMP2 RPGR EIF4A2 CRK RPLP0 RALY FKBP1A ZNFX1 ZNF106 RPAP2 SELENOO ZBTB39 RBL1 ORMDL3 CDC23 YPEL5 SHPK S100A9 ZSWIM6 WDR11 DCAF16 NCF2 LMNB1 GSK3B MTREX BLTP3B RAB7A UNK USP5 FGD4 ERF STAMBPL1 SESN2 SLAMF6 OTUD6B DHX16 SNX4 RAF1 RAB5B SRP68 URGCP IQSEC1 OBI1 LIG1 TMEM209 MACROH2A1 SRSF1 RAB3D POLR3D FAF1 CAPZB IER3IP1 MTFMT NFAM1 PHF20 SVIL STAT5B POLD1 NAA38 HSPA1A PPM1A PCNX1 LRRCC1 MAML1 SDCBP MFSD8 PDXK SLC26A6 RBMX EIF2B1 MTMR3 RHOH ZNF30 CUL3 STAP1 ERCC5 ZNF831 HSF2 CDC42SE1 RRP8 USP20 RRAGC CHST11 TOPORS TOLLIP VMP1 RAB35 TRAP1 USP4 NUP188 SLC43A2 SH3BP5L SYK UBE2B PTPRJ XPO6 ZDHHC17 RAI1 SPI1 FAM53C PBX2 TSEN54 GOLGA2 PLBD1 FKBP3 DDX28 NUP210 RAB21 ZFP28 WWOX LRP10 UBP1 RPS18 FBF1 NUP98 ZBTB35 RPS4Y1 MTCP1 DIS3L GAB2 CDKN2D GATC ST6GAL1 RWDD2B WDR82 PPM1D TAMM41 TLE4 ZNF37A CMTM1 UBASH3A STXBP3 FTSJ3 SNRNP35 TALDO1 UBAP1 SLC35A2 RNF40 ZNF516 OCIAD2 FCGRT TYW1 GLA MARS2 NDEL1 SIGLEC10 JKAMP UBB PRKRIP1 RARG ICAM2 PAPOLA MAPKAPK5 ZBTB47 RPS21 RAB5C GRAMD2B IGF2R MIS18A SSBP3 HCLS1 SCAMP2 LIN7A SMAD3 PPP1R13B KIF27 RAB2A DUSP12 RPS14 ELF2 EMG1 IPMK POLD3 NUFIP1 RPL23 RPS24 PPP4R1 FRAT2 CHMP3 HS3ST3B1 TAB2 RPS6KA1 RPRD1A MYL6 NKRF MSTO1 RASGRP4 MRPL19 PAFAH1B2 ZBTB7B ELMO1 PDCL3 RAD21 UQCR11 NDUFB11 NOL11 GALNT7 VLDLR SMYD5 ZMAT2 FMNL1 GRSF1 TPD52L2 KIF21A SNRPE RGS2 SYNCRIP TRAF5 ELL NRBP2 LPIN1 TDRD3 SLC22A17 CAPZA2 WWP2 TBC1D14 GPX7 PSMD6 PRKCD PLEKHO2 PRMT1 EXOSC8 CUL4A CHMP1B ZNF654 PCGF6 TMEM59 SUPT16H LYRM1 MAP7D3 PAICS DDX19B ILK TIMM50 SLC19A1 MRPS30 KIF13A RPS7 SLC35A4 METTL13 CCDC14 UCK1 IFNGR2 CLEC18B ELK4 TMEM144 SEMA4A SPAG1 USP36 TSHZ1 RBBP7 STX6 RNF125 KAT6B FOXO3 RASGRP1 SPICE1 PLEKHM1 WDR26 RNF111 PTGS2 SNX9 RCOR1 TET2 RAB1A MYH11 ZBED11 DDX52 ZNF593 SLC9A1 ZNF48 ZER1 DYSF GCA NIN SRSF8 PHLPP2 NDUFS3 TRUB1 WAS ZNF571 JMJD4 KDM6A TOR1A NUCKS1 TOX ITK FAR1 STAG1 CMTM2 RAD23B MRRF NADK TRIM59 IFT52 SPG21 IRAG2 SP110 PLAUR GCFC2 TMEM192 SIGIRR SMPDL3A PANK3 SAMD8 STUB1 ZNF184 FBXO21 NFE2 NTHL1 R3HDM2 USE1 S1PR1 PPAT RTN3 MTMR6 SPNS1 ZNF77 ZNF662 PIK3CG TMEM147 GNAI2 TMPPE SLC11A1 TXNDC12 XRN1 RHOG MSL1 PXN CWC25 CREBZF CKAP5 ZNF225 PLXDC2 PRPS1 DEXI PHF23 TRIM25 KDM3B TSEN34 FBXO4 SRRD PKN2 TGFBR2 ZFTRAF1 FBXL13 P2RY13 MARF1 CUL2 COG2 TADA2B PPP1R12C DAZAP2 CEP57 GFM1 UBE2W PFKFB3 LAS1L LRPPRC CXCR2 FLOT2 HBP1 RPL11 PURA XPOT NDUFB3 SKAP1 NOP56 ZDHHC21 SPAG9 DCTD WDCP ZBTB41 WIPF2 VPS52 YIPF1 PPCDC STARD4 RPL7A DDX10 RASSF3 TTC12 ZNF682 GEMIN4 RPL6 FKBP15 PTAFR RANBP1 RETREG2 EDEM2 SACS TAF9 TRPM7 TNRC18 PTPN4 ITPRIP PIP4K2B ZNF512 TFE3 PACSIN2 GUF1 NDUFB6 UPF1 MZT2A FAM131A FUBP1 COP1 KDM4B CHD1L RAD51B MTERF3 DLG1 SCP2 ESYT2 RPL38 RNF149 STK35 SNX10 SIRPA PCID2 PPP3CA USP9Y KDM4C ZMYM3 SLC39A8 HSDL2 SLC25A26 TBC1D3H MIDN CDC16 NNT DEF8 TOP1 RAB1B DEDD HINT3 SQOR HADH NUCLEOLIN GPR141 CSF3R MRPS2 MRPL32 RPL3 ZNF254 ZNF746 SCFD2 HIF1A RPS20 KLHL20 PGS1 TLE3 ZFP36 RNF103 METAP2 RFC1 GABARAPL2 GPSM3 RGS14 GLE1 FBXO11 TRMT61B NOTCH1 NOP14 OTUD1 DIPK1A PSMC2 MNDA PGAM1 SLC12A6 CNPY3 ULK3 NIT2 GTF2H3 PPP5C TRIM39 RP2 PRR13 EOLA2 CCNDBP1 CAMK2G RNF170 RPLP2 VNN1 IL6R TARBP1 DDX24 WBP2 PNKP RPS27A USP32 CNN2 MXD4 ENOX2 NBR1 GOPC RNF141 PTCD3 SSB RGPD6 TNNI2 RNF24 SLC30A5 YARS1 ME2 NAA20 ZNF343 XYLT2 LY9 REXO2 IFRD1 C18orf54 RNF121 KATNIP ZNF146 UTP25 UFM1 FUNDC2 P4HTM MAPK1 UBIAD1 LMF1 RPL23A TSLIG3B PTMA GPR108 WRNIP1 ENOPH1 PRLR PHF20L1 PAIP2 NCF1 THRAP3 PTEN SLC24A1 NUCB1 NKAP MSL2 DENND3 MIER1 GLMN OSBPL2 ABRAXAS1 ZNF22 PELI1 RAB14 STAT3 PLAAT4 SLC8A1 ZNF649 PLXNB2 TIGD2 RFFL RPL5 UXT KIAA0825 DCP1B OPTN PATZ1 ZNF12 PDLIM7 OSBPL11 NUMB YTHDF3 PINK1 VPS4B PLPP6 HACD3 CIAO3 TSPAN4 NPLOC4 UBA1 KIF5B GLT1D1 TTC14 SETD1B TOMM40 DDHD1 PDE4D RAB15 SIPA1L2 FAM133B PHIP ZNF267 DGAT2 PMS1 MRPL13 PREX1 MRPS9 USPL1 DCAF1 NMT2 RPS3A SNX1 SP1 DMXL2 PLEKHG2 PELI2 ELP4 PPP4C TMEM156 USHBP1 GBE1 RNF130 TUBB1 C8orf33 ZNF586 MTX2 ZFYVE16 KLHL2 ITGA5 PPP1R3B PFDN4 STAG2 TOMM7 POLR1C LHFPL2 RAMAC ZNF569 ITGB2 SLC36A1 PLEKHM3 YPEL3 ZMYM4 TMUB2 MXD1 MBOAT7 SBNO2 DNTTIP1 ZFAND6 OSCAR IP6K1 NDUFC2 YIF1B MKRN1 IKZF4 CEP20 XPO4 STAT6 KIAA0232 ZFAND3 CAMTA2 ZNF701 RPL13A IKBIP CELSR3 STXBP2 PRR14 MAP3K12 PITRM1 QTRT1 CHMP2A RPL36 PHC2 NFIL3 NEDD9 KLHL12 FBXO31 MOB3A CEACAM3 ZDHHC18 RIT1 PSEN1 GIMAP6 ELP3 HSPA6 MYO1F FANCM USP47 GTPBP4 YWHAE MRTFB MRPS35 RMI1 TIMP2 UBR2 SCMH1 PPP1R10 PGAM2 SETX LIX1L RPL26 SLC25A37 ZDHHC4 TOP1MT SP3 SVIP PDHX UNC93B1 GMFG GOLGA8B TRUB2 UBXN2B STX3 CREBBP GTF3C3 VPS37C DOCK11 YIPF3 RTN4IP1 YEATS4 SORL1 ZNF148 IMPDH1 MLF2 FZD3 PLRG1 TMEM120A SLC12A4 PLEKHA1 ST6GALNAC6 PDPK1 CRNKL1 MME ZBTB34 MBD6 RRM2B RAD50 UNC13D PPP6R3 SRPK1 STARD5 MPHOSPH9 CYB5A KPNA4 HCK TUBA1A PLEKHG3 POLR2K

Column: 41598_2017_15221_MOESM6_ESM.xlsx-GlattOut-Unnamed_95
Caption: The constructed network contained 21**5**  Supplementary Table 5
Genes (730): IL1R1 GAB1 TLR1 XK CYB5B SINHCAF ZNF207 RTN3 TM2D2 SPI1 KRR1 FBXO25 RARS1 LYN UBA1 VASP MKNK2 GABPB2 PPP1R8 WDR1 TPT1 SFXN1 IVD UNG ZBTB5 NFIL3 RBM22 SEC22A SERTAD1 ZNF746 TTF1 RPL9 HIRIP3 KIF1B KDM5D PIK3CD VPS28 OSBPL8 YTHDC2 GREB1 IL17RA MTREX KCTD7 HHLA1 IP6K1 TSR2 PRKCD TAB3 HLCS MBD2 S100B IQGAP1 RPL26 CYB5R4 PTBP3 SF3B3 ZFAND6 ZNF7 SOCS4 CDK19 ZNF175 STMN3 CXorf38 YWHAZ MSL1 PDHB RAD23B SEC63 SSU72 ITPRID2 RP2 KLHL9 ADGRG3 MXD1 RRN3 FKBP1A NEMP2 HSPA6 N4BP1 VPS4B SLC7A11 CYP2D7 TRAPPC8 PSMD10 TMEM97 YARS1 POGLUT3 RPS20 ZFYVE16 KIAA0232 SQOR EVI2A SLC19A1 RORA NUP54 USP20 GPAM HNRNPAB ZFP30 NT5C PARN GMIP PRPF31 PLAGL1 NUP205 SEC14L1 NRIP2 PSME3 TNPO3 ITFG2 VSTM1 CLIC1 MTMR10 ZGPAT PGRMC2 PDK3 PDE6B LARP4 NAA15 EVL ZBTB11 COX10 RANBP6 ZBTB41 KIF3A CRISPLD2 SAMD3 NOP58 IMMT MRPL15 SLC39A8 SLCO3A1 IGF1R ZCCHC17 OSBPL2 TALDO1 IRAG1 CEP63 GGCT ZER1 TRIM32 IDS MRPS27 ENTPD5 SAMD4B EXTL3 KDM6B SMNDC1 STAT3 POLR1B RPS27A RASA3 ZNF512 ETAA1 MANBAL SLC15A4 EIF4E3 ZNF786 USP9X RIOK1 TMEM41A WAS RAB11FIP1 OAT SREK1IP1 POLM CCPG1 WDFY3 PCIF1 CSNK1D POLR2H TAF9 NCF2 NCSTN DOLPP1 RGS19 PGLYRP1 PEX3 SLF2 SIRPD TPD52L2 S100A9 DOK3 TPP2 VWA5B1 NCOA1 PLIN3 TOP2B THOC5 FAM20B RAB34 ZNF350 NBR1 MTMR6 GALNT7 RASSF3 GFM1 RPL7 SP1 NQO2 RPL18A FNDC3B H3-3B TMBIM1 STAT6 NEDD9 PTPRJ METAP1 DHX36 NSFL1C COTL1 TRAF5 TAF6L PCGF6 RCOR1 GFER EZH1 USP36 STX7 RXRA PDXDC1 PLD1 RSKR UBXN2B CEP95 LBR SLC22A4 PIGW SLC20A2 RPL23A LIG1 ST8SIA1 TMX2 RPL35 DLG1 RAB27A STK17A RAB5C RAD51C STX12 CXCR4 MIA2 SLC39A14 USP5 FAM162A SH3BP5L FGD3 UBE2W GPSM3 USF2 DDX47 PPT2 CARMIL2 SACS TIMM22 ISG20L2 RASGRP4 MTCH1 TCERG1 RAB5B SFXN2 MINDY1 SNRPD2 CXCR2 MTMR3 LRWD1 KTN1 TM9SF2 LASP1 DIP2B MOCS2 PMPCB RPS10 VPS13A GDI1 SLFN12L PHOSPHO1 UBIAD1 RIC8B EIF2B5 POLD2 ZNF827 GTF3C3 RASSF2 EXOC2 RNF40 RIN3 ZNF655 AREL1 SKI PRKACA RELT CDKAL1 PLCG1 DENND11 NTHL1 PDCD11 RASAL3 RPS11 SOX12 JPT1 GNPNAT1 RPS18 WWP2 PECAM1 VEGFB PPM1A POLR1E FAF1 HHEX RNF169 UBE2G2 RPS6KA1 SRSF9 SNX10 NASP IFITM2 PRR13 MPZL3 USP8 STARD9 STX10 ZNF146 CHST11 CUL3 CHIC2 GDAP1 SCAMP4 FYCO1 USP28 LTBP2 PREX1 DICER1 NVL SYTL1 LRP10 PRIM1 SOS2 LSM5 FKBP8 ITM2A SMARCAD1 RPLP0 MBOAT7 MTRR ELP4 RAB11FIP4 PGAP3 PRKAR1A GTF3A PCMTD1 FDXACB1 MAP1S GCA NADK SLC43A2 ZDHHC18 FNBP1 CASD1 TUBG2 HGS RETREG2 ERF TMEM214 MAPK1 CLK3 PSMB2 TRMT1 INPPL1 SOX4 POLR1C SLC38A1 CLASP2 FANCM KCMF1 GAB2 SRXN1 PARP1 SEL1L UHRF2 PYHIN1 ZNF507 FKBP9 PWP2 STRBP TUBA4A SMAD3 SMCR8 GPANK1 TRMT6 ORMDL3 SNN ZNF792 SMC5 P2RY13 RAB21 TMUB2 PITRM1 LTBP3 MRPL30 HINT3 CHMP2A PDSS2 ZNF550 FBXO33 TMEM127 ZNF607 SRSF3 SYF2 ITPK1 USP19 PDE4B RAB24 FMNL1 PORCN CMTR2 ELK4 CAND1 CRLF3 PLPP1 ZMYM6 CTDNEP1 SKIC2 KRT23 EXOSC2 IFNGR1 RAB1A DGCR2 NOP2 HACD3 ZNF516 TAF1D FAM53C FURIN TMEM134 QKI RIT1 NBEAL2 DCP2 CARD8 NECAP1 OAZ2 ZNF251 PDHA1 SPAG9 UTP20 CSF3R MKRN1 USP9Y TOR3A MIDN MAGED2 NUP85 MBNL2 OPRL1 PLSCR3 TIMM8A USP32 DRG2 LAMP2 SF1 WDR75 PHC2 ZNF22 SLC25A32 RSBN1L PXN NOLC1 UBTF UQCRC1 STXBP2 ZGRF1 SHMT2 ULK1 PPP1R3B DAPK2 NF1 DDX3X RNF144B SKIC3 YPEL5 USHBP1 R3HDM1 PFKFB4 RPL4 SDCBP CPAP PTMA NFE2L1 HDHD2 MSH2 ZNF267 STX3 DNAJC3 SPTAN1 TIMCC FBRS KRCC1 NHSL2 ZNF438 FLOT1 CUL5 FLAD1 NCF1 TNRC18 CMTM6 SIK3 SUPT16H PBX2 TFE3 PCYT1A PLXNC1 UBE2B LLPH FBXO31 KIN POLR2J MTMR2 P4HTM ZNF675 WIZ THBS3 RPGRIP1L DHX34 PILRA PAIP2 PHTF2 POLR2M URI1 SCMH1 NOM1 SF3A3 ELP1 UFL1 SHOC2 STX11 MARCKS SCAF11 MAPKAPK3 RRP1B DCAF17 HCLS1 SH3BP2 RPL36A MZT2B SNX3 SUSD6 GLIPR2 GPR160 HNRNPK JAKMIP2 YES1 NFAM1 METTL16 RAB32 HNRNPR ZBTB39 SLC12A6 PIK3CG RSPRY1 YIPF3 METTL2A HEATR6 DGAT2 ZNF431 GRB2 COG6 HACD4 RBMX2 PELI1 PREP PPP1R16B ZNF439 ZNF286A RNF185 DNTTIP1 CHST15 NUCLEOLIN PTCD3 ZFP36L1 RBAK PPOX ZNF76 WBP2 KLHL25 MPZ IL6R PSAP SLC39A1 TRMT11 RNF111 PPP3R1 NFE2L2 TMEM120A SNRPA KIF13A TAOK1 WDR11 ZNF594 SURF6 ABRAXAS1 DNAJB12 MYL12B SS18 MRPS18B RNF146 RRM2B RBPJ USP38 PEAK3 SH2D3C RARG ZNFX1 UNC13D NFS1 SPOPL TBC1D14 SSRP1 PFKM SMARCE1 NPL PI4KB PIP4P2 PELI2 WDR91 KDM4B RNF149 MMADHC TET2 MAML3 TFEB GLUL RPS4X FRAT1 RFC5 UGT8 NUMB IKBIP TSC22D4 MAP1LC3B CHUK ZBTB7B TCP11L2 TNFRSF1B PACSIN2 RPS6 DDIT3 SH3KBP1 ZNF213 KCNE3 TRAPPC12 USP4 ZNF326 EIF2B4 YME1L1 DYSF DDX18 TP53 VMP1 JARID2 PUS7L FIGNL1 SNX13 SIGMAR1 IFNAR1 UBAP1 RPS7 MTMR14 GNAI2 LMNB1 USE1 SLAMF6 PTPRE TBL1X RPS21 PATZ1 TIGD2 SBF2 ZFAND3 RYBP SRGN TCEA1 XPO4 RAB7A STK40 GPX7 RB1CC1 PPIF MYO1F ZNF16 KLHL21 CYRIB NRBF2 RPS8 RAF1 SH3GLB1 OFD1 MKS1 RPL21 CDC42EP2 OS9 ITPRIP TRAT1 RBBP7 WAC EXOSC9 LPIN1 UTP25 NPEPL1 DEF8 UBB WDR3 PAIP1 RAB3D THYN1 NPM1 RPL13A HIPK3 MLLT3 S1PR5 RHBDD2 FLI1 ZZZ3 FKBP15 ZFP36L2 MRPS34 U2SURP MAPK9 SPOCK2 FUT7

Column: 41598_2017_15221_MOESM6_ESM.xlsx-GlattOut-Unnamed_97
Caption: The constructed network contained 21**5**  Supplementary Table 5
Genes (735): GEMIN5 KRR1 PHLPP2 USP32 USP49 DPEP2 ZNF320 PMPCA DNAJC16 SUPT4H1 NAA38 IRF2 WDTC1 KCMF1 SKAP2 SP1 NRBF2 CEACAM3 THOC6 SNX18 RSKR SH3GL1 EPS15L1 UBR2 RPS6 TCF7 TADA1 NAA15 ZNF709 TUT7 PAIP1 UBE2B YY1AP1 SLK POM121 DNAJA3 PXK HSBP1 NR1D2 KLHL2 RBM10 TERF1 WDR89 PEBP1 EIF4E3 NCF4 IFRD1 RCOR1 OGG1 SERINC1 SLC25A44 TLR1 MTX2 GNE THUMPD3 UBE2N TBC1D23 ESYT1 TBXAS1 SRGN GLIPR2 SH2D1A RPS23 MRPS21 ZFYVE16 POLR2D RAB7A TBL1X SNX11 PHF21A TGOLN2 HMGN3 ITPRIP ITSN2 TMEM127 R3HDM4 FGD3 IFT54 RAF1 ZC3H11A OSBPL2 USP16 TAF10 PKN2 IP6K1 HABP4 NNT LRTOMT PLIN3 CPAP TBL3 MANBA NOP14 SUPT7L PSMG3 C5AR1 STARD9 RALB KRABD3 CRK UPF1 GNB2 PSEN1 YPEL5 TMEM219 SPTAN1 IL1R2 RNF167 ZNF507 ZNF20 SCYL2 PDK3 ZMAT5 CMTM2 SPEF2 USP9X CYRIB RPS3A SREK1IP1 PGK1 ZZZ3 SGTA MAGOHB EXOSC10 OXSR1 MESD CCR1 TIMM44 PPP4R1 RP2 PYGL TRIB2 SEC22A FOSL2 TMEM41A CEP20 PIGU PLPP1 NPEPPS NSA2 PXN STMN3 G6PD SSBP3 ZNF512B PIP4P2 RPL6 NEIL1 PRKCD TMEM134 SGK1 NDEL1 RPL15 UNC13D KDM5B CFP DCTN4 S100A9 GLIPR1 NDUFB4 CHST11 POLD2 SHOC2 RBL1 IL17RA SOD1 TGFBRAP1 FTL FPR1 RBM47 THUMPD1 ZNF219 FAM120A ICMT OSTF1 ELOVL1 RBM5 ELF2 MAML1 WDCP TRIM24 TMCC3 PIK3CG VPS13A SORL1 TMEM88 WDR26 TFE3 HNRNPA1 CYB5R4 QTRT1 TUT1 TIMP2 WLS MARK3 REM2 ZNF75D PHF13 SIRPA DENND3 CSF2RB VGLL4 SLC43A2 RPS11 DDIT3 RAN NUCB2 CYB5B TRAP1 TXNRD1 TKT NEU1 WWP2 DCTN5 ZRANB2 SSRP1 TECPR2 TIMM13 PRDM8 USP37 SDCBP IL13RA1 PRKACA SACS TRAF5 ZNF697 RASSF2 SP3 POMGNT1 TM9SF2 NDUFV1 TASOR SNRPD2 FAM162A GALNT4 ZNF17 CTBS ZNF831 DENND5A RIPOR2 ZCCHC10 PPIP5K1 RPL18 POLR3E MTR FMNL1 MTMR3 PHB1 KIAA1191 RAB32 DIS3L CEACAM4 SMCHD1 LRP10 RWDD2B GSK3A GMCL1 USHBP1 CDK5RAP1 CAB39 RFX7 PSMC4 TXN SLC14A1 FLI1 RSPH14 XPO4 CEP290 HNRNPK VARS1 NDST1 TRIP12 MTMR2 DNAJC15 UBE2R2 UBA2 UQCR11 PANK2 RPLP0 RPL24 CYTIP XPO5 FBXO33 GSTCD WIPF2 TSPAN13 GDE1 IRAG1 TRIM32 JRKL RNF146 ZNF22 MYO5A MOAP1 ZNF75A FCHO2 HSPA9 USP5 SLC6A6 SLC38A1 KIDINS220 PUM3 HIRIP3 CANT1 NEK7 STAT3 LBR RASSF3 GAB2 POLR3GL RPSA ZNF586 NOP56 RIN2 ZNF644 SEMA4A GBE1 GRB2 TP53RK RNF24 PBX2 SEH1L SLC12A9 NAF1 ST6GALNAC2 KLF12 ZNF256 TTPAL ZNF664 TRIP4 NT5C2 IVNS1ABP MLH1 KLHL21 PPT2 SP110 TET2 RB1CC1 VCP CMTM1 MKS1 MYO1F NDUFB8 MEGF9 SYTL2 RASGEF1B DIP2B GLT1D1 FGD4 RIN3 KANSL2 SCOC MKRN1 HPCAL1 FLAD1 PLEKHO1 SLA MAP2K4 TRIM14 PCID2 RPS13 RPS21 JMY SAT1 STX8 SKP2 POLR1C MRPL22 COX10 SIRPB1 MARF1 DVL3 FAF1 GPSM3 NUMB SLC25A26 SESN2 SAAL1 ZNF689 DPH2 STARD4 PFKFB3 LAMP2 DEDD SMAD3 SLC38A6 PRPF39 RASGRP4 RETREG2 NCOA1 OSBPL8 ZFP30 ZMYM1 MARK4 ZNF487 KIAA0232 UBXN2B WARS2 TSHZ3 PREX1 RC3H1 PFKFB4 SPAG9 JDP2 RAD50 ZNF326 TRIM16 UBL7 ZNF226 RPL9 NDUFA11 RAB21 RNF25 GTPBP4 YPEL3 PPP1R12C PCMTD1 LRCH4 RPL5 S1PR1 SNRPA ZNF28 ZDHHC18 ZNF117 ZNF551 RECQL SMARCAD1 XPO6 OXCT1 NUCKS1 LRRC4 ZBTB7B TYMP PDXDC1 GNAI2 PPP1R9B WBP2 ZNF426 PSD4 DDX47 SOCS2 TALDO1 COX11 POLL GATAD2B ARHGAP45 ZNF35 RLF LATS2 WASF2 PPP1R15B ETS1 RPS4X TMEM11 CHST15 TRIM13 PARP1 RPS10 RPL11 RPS12 SUDS3 DBT WAS PPP3CC RPS7 RTN3 DIMT1 DNAJC19 COX18 PDCD11 XRCC3 MCMBP PAFAH1B1 TOMM70 DGAT2 ZGPAT SNX10 TBCC SLAMF6 STRN4 SAMM50 PIK3CB TMEM223 PIM3 PINK1 UBN1 CASP9 LMNB1 RPS8 CCDC88C DOCK5 SRSF3 ITGB1BP1 TRAPPC5 TGS1 STX3 RAB1A SPI1 DNAAF10 COP1 STAG2 ZNF614 GLYR1 TRPM7 RPS19 CHMP1B DSE SMAD7 DHX34 SKAP1 TUBA1A GDI1 USP54 DDX3X PLXNC1 TLR10 YEATS4 PELI2 ZNF646 ENOPH1 RMI1 EP300 IST1 FTSJ1 PMS2 NUFIP1 ZSCAN29 PCTP TBC1D24 MXD1 NVL GOPC MSN FRAT2 MINDY1 VTI1A KPNA1 DNAJC2 TMEM18 LIN7A GPN1 TRIM33 GRINA METTL18 RHOG UBP1 TM6SF1 PPM1D VEGFB FAM91A1 SPTLC1 PPP1R16B DROSHA LMTK2 PRKCH HCLS1 KIF3C WRN ZDHHC12 LPAR2 ZNF518A KIF13A RAB5C VMP1 YIPF3 CMTR2 PRKACB MIEN1 UROS GABARAPL2 USP8 HNRNPA3 ILKAP LETMD1 MAPKAPK2 PIBF1 RPL7A SNU13 GUF1 RASGRF2 KPNA5 GIMAP6 NFAM1 LRRC1 MAP1LC3B2 TARS1 LCMT2 NIPBL RAP1A TFRC PUM2 KRABD5 CSTF2 CLOCK RPS4Y1 HYCC2 SLC26A2 ZNF738 NOLC1 PRKAR1A TLE3 KRI1 MARK2 NUAK2 PPP2R3C ETS2 DDB2 MTRR FASTKD2 LTV1 IL1RN STXBP2 PPP1R12A STK40 CKAP5 FBXO38 SPG11 SMARCAL1 IQGAP1 UTP20 GIT2 RAB34 ZNF24 MID1IP1 MMADHC CASP8AP2 NCF2 SSB IFNAR1 SLC39A1 TLE4 AREL1 RGS19 POLR2A PDE6B MDH1 VAMP7 SLC19A1 FHDC1 PTMA FLOT2 DAZAP2 RPL22 PCGF6 ITGB7 LMBRD1 CTSZ FCGRT PHC2 OPTN MACO1 RHOA STAU1 SLC25A38 SKA2 MAN1A2 SRGAP2 VPS41 SLC22A4 ZBTB11 RABIF PPP4C USP9Y MRPL35 MNDA SIPA1L2 PELI1 POLA1 PCIF1 USP4 RNF149 KDM6B IPO9 ZNF461 TSEN34 ZNF285 REPIN1 GAB1 SLAIN1 ZNF594 COMMD7 RPL27A WDR5 PILRA RAB24 RANBP6 SRSF8 INTS7 OS9 YARS2 RER1 STAT4 TNFRSF1A RILP CYBA MPZ GSS RSL1D1 PIGW SLC12A6 FES RAB35 ZNF384 TBC1D31 SCMH1 FLII SF3B2 HSDL2 SINHCAF GDAP1 IKZF4 TMEM167B NDUFA12 DOK3 PYCR3 MTA3 THEM4 TIMCC PHF19 ZNF473 CCDC191 CWC25 CNOT3 NOP58 TCEA1 FAM3C VPS4B RXRA RIT1 PACSIN2 PHOSPHO1 RPL19 MIER3 CLEC7A DCUN1D4

Column: 41598_2017_15221_MOESM6_ESM.xlsx-GlattOut-Unnamed_99
Caption: The constructed network contained 21**5**  Supplementary Table 5
Genes (697): GLT1D1 FLII UNC119 SLC36A1 MIER3 MRPL3 HEATR1 RADX RAB5B CHD9 PSMC2 RPL21 C8orf33 TXN2 ZNF711 SERP1 MDM2 CUL3 ZDHHC12 NUFIP1 TPP2 RWDD2A DROSHA IFRD1 LLGL1 PYGL PTPRC SLC16A6 NIT1 FUBP1 DMAP1 TIRAP PDPK1 FES TBC1D10B SFXN2 POP5 FCGR2A OSBPL2 DRG2 FGD3 ZBTB41 RHBDD1 UBE2R2 SPINT1 KLHL21 REPS2 SERTAD1 RBBP7 ITPR3 PIGW R3HDM1 STAM2 HNRNPA3 IP6K1 IL1R1 DVL2 TSC22D4 STAT6 POLR2D SDHB LSG1 PLEKHM1 ZNF526 ZNF225 MRPL32 CENPH TIGIT SLC25A37 PRORP MBOAT7 ZFYVE16 TTC12 RASSF5 TUT7 MAPK1 TPD52L2 EVL TMEM209 MACROH2A1 SEMA3C CARNMT1 SRGN NTHL1 DDIT3 RPSA UFM1 SIRT7 USP36 CMTM6 MAGOHB TLE4 WWP2 TERF1 SLC43A2 PGS1 SPAST FYTTD1 SPIN4 PSMG2 KDM5C ZNF746 MTF1 KREMEN1 MYO1F NMD3 SLC25A40 HSD17B11 PCGF6 MINPP1 LRP10 PURA RTN1 SLC9A1 MX2 IPMK GATAD2A TNPO3 MPRIP TMCO6 SLC12A6 RCOR1 GUF1 SIGLEC10 USP32 SEC14L1 PPP1R12A TNFSF10 SOS2 PPP4R1 THOC5 GSTCD DDAH2 THUMPD2 MYO5A WDR89 GABARAPL1 RPL18 DENND3 MIMS1 KPNA4 RPS27 SYNJ1 SLC20A2 TMEM201 GIMAP7 ST8SIA4 KDM5B NR3C1 CD46 CTBP2 RPS4X TALDO1 PPP3CC NFAM1 CXCR1 FMNL1 SLC30A5 NDUFA9 NME2 TTI2 FAR1 TRIM44 KCMF1 NONO SF3B6 ST6GAL1 RAB8B TET3 DDX3X OAS2 PIP4P2 RAB30 MAGEE1 TLR1 ITPA ICE2 POLR1B PAIP2 SINHCAF SHOC2 SPRYD4 TCF7 ZRANB2 RNF126 SQOR MNDA TMEM127 CHMP2A FASTKD2 PSMB3 PIK3CG THUMPD3 GAB1 WRN MAPK14 RPLP0 WDR1 POLR2M TAF2 PHF21A RNF26 NUMB NEK7 ZNF276 OS9 GOT1 TMEM106B DNAJC10 RAB7A PIGY TMEM205 SELL IQSEC1 TP53I11 ME2 STAB1 RIN2 SNX10 COX18 TES YPEL5 UPF2 RASSF3 RRM2B STXBP5 DAPK3 EP300 THNSL1 MARF1 CNPY3 RPS16 PLIN3 DBR1 SLA DDX1 ZNF654 RPL13A TWF1 HSPA9 NRDC HPS4 PRRC2A MAP7D3 TMEM242 CCNDBP1 TMEM62 MARK2 STRN4 HACL1 ZNF546 PPIE GSK3A LAGE3 TKT YIPF4 RPL6 ZNF785 SUPT4H1 WBP2 RAB1A RNF149 SLC6A6 RPL17 RTTN FAM120A DHX34 TMEM64 ELOC LAMP2 NIN TBC1D10A ZNF451 LIPN RBL1 GNG5 KLHL2 GABPB2 CHCHD7 PREX1 FAM8A1 YPEL3 RAB22A TMEM135 STK25 ETAA1 IFFO2 RPS12 SPOPL DOCK8 FKBP3 TYW3 DDHD2 NCF2 UBE2W ZNF782 CEP20 GPSM3 LY9 MAU2 PHOSPHO1 LSM11 RETREG3 PPP1R18 LRRC41 RAP1B GEMIN6 CMIP NAA35 IL6R RICTOR HIBADH NLRP12 UBXN4 FLAD1 UBR2 RASGRP4 ZBTB5 VEGFB RAB10 TAB2 GABARAPL2 GCA SERBP1 MPZ RECK XPO6 GTPBP4 TREM1 FPR1 HARS1 USP53 XRCC5 NUDT21 RP2 ZNF22 ZNF668 COG2 GMFG XYLT2 RPS23 KIAA0825 H3-3B ZNF761 SDCBP GBE1 SLC16A3 WDR26 MSI2 PRAM1 WAS NQO2 RAB1B JAK1 CCDC14 ZNF594 RHOG SPPL3 LILRB5 ZNF200 RGS19 GNAI2 PKN2 FXR2 TBXAS1 ZNF689 DNM2 SDAD1 RTN3 FBRS RABL2B CHD6 ITGAX SRA1 HACD4 INTS6 TAX1BP3 VASP TLR8 VEZF1 MTX3 FAM20B NUP98 RPL30 ZNF696 SUSD3 ZDHHC18 GGA3 RNF130 TOE1 CMTM2 KCNA3 MSL1 TFE3 HBP1 SH2D3C ZNF416 ZSWIM6 TMEM167B ZNF326 NASP CPD HLA-E ZMYND11 MTERF4 SMC6 RASSF2 NDUFB6 NDEL1 CMTM1 SKIC2 PLRG1 ZNF146 SLFN12L RFX5 EPRS1 MAP3K3 PTGS2 SLC38A1 SKAP1 RPS18 USP12 FTSJ3 TLCD2 VPS4B KIF1B MED13L KNTC1 ZNF432 PRR14L XCL2 TIPE2 CSF3R RPS11 KDM6A TUBGCP3 ZNF17 GMIP TM9SF1 ZNF580 RASGRP1 NUCKS1 USP10 ZNF841 FIG4 PRKCQ TOR1A PLEKHM3 SUSD6 SEH1L LANCL2 SIPA1L1 SOX13 RFC1 POLR2C SPI1 KIAA1586 PHC2 SLC9A8 SC5D DYSF EXOSC10 GGA2 TSPAN14 POLR2J PYGB PELI1 ZNF43 OSTM1 TOMM20 CARMIL2 SEC22B TG POLR2K CENPL ZFAND1 STAT3 MAML3 KIF1C SETDB1 KCTD21 ZNF714 WSB1 UBAP1 RRAGB PTBP3 SPTLC2 PFKFB4 JARID2 RRP1 ITPRIP NUP160 MANSC1 SMNDC1 ZMYND19 XPO4 ORC3 SF3B3 SP1 ECI2 TRAP1 ULK1 PATL1 ROCK1 CCAR1 NRBF2 OSBPL11 UTP23 MTMR14 DCAF1 N4BP1 P4HTM CLASP2 ORC5 DIP2B EXOG MRTFB TIMM22 SNX6 RPL18A SLC22A4 NAA15 ZNF232 RXRA TSPAN13 PPM1A KLRG1 TNFRSF1A DENND5A SPRY3 DCAF12 SIGLEC5 PPP1R3B STX3 GPBP1L1 TP53BP2 USE1 KRI1 PRCP RETREG2 DOK3 SLC25A26 PACSIN2 RPS6 TBL1X SLC2A3 NDUFB11 NCBP2 TOP3A TTC39C SHQ1 TMCO1 LBH SRSF7 GNL2 CROT POMT1 TRAPPC1 PCNX1 GRB2 WDR43 FOSL2 MRPS23 SMARCE1 NEK6 FOXO4 LRTOMT NUP58 ZC3H15 MAP1S G3BP1 PLXNA3 DAZAP2 UFD1 ZNF572 PA2G4 RAB3D METTL14 UPF1 PXN MIA2 TMEM45A CASD1 OXCT1 VPS37A MTMR10 PHF23 ITK NUDT5 MORF4L1 RPL26 GSS RAF1 EIF3J ZNF414 LRPPRC PRDM5 SEPSECS PGD CEACAM4 PPCDC TCTN3 DCUN1D1 GRINA ETV6 SOD1 PEBP1 SIKE1 NFYA MTHFS NEDD9 MAP1LC3B SMARCD3 UBA2 PMS2 PNPLA2 IDS SPEG TELO2 PTCD3 STXBP2 IFITM2 NUP214 MIDN SMPD4 TMPO ZBTB34 WIPF2 ZNF117 SLCO3A1 USP9Y KIAA0232 SIPA1 CLIC1 PRKACA UBASH3A INKA2 MKRN1 HSPA6 TM2D2 MKNK2 ZNF394 PIGO RPL3 NCF4 HNRNPH1 ELP3 ZMAT1 MINDY1 GIMAP6 PRPS1 SKA2 XRCC4 TMEM11 TLE2 CALCOCO1 GORASP1 SENP6 IGF2R POLD3 RALBP1 FRAT2 DISP1 ZNF470 GOLGA2 MAML1 SORL1 JADE2 PLCG2 KCNE3 PSEN1 RPAP1 RNF169 RBM5 DGCR2 ENTR1 RNF111 ZNF213 PILRA DNAJC24 MMAA FTSJ1 KLF8 REXO1 DNAJC2 METTL2A YARS1 PCBP4 ZNF75D ZNF260 QTMAN IFNGR2 VPREB3 KATNAL1 HMGCR NSMCE3 COP1

Column: 41598_2017_15221_MOESM6_ESM.xlsx-GlattOut-Unnamed_101
Caption: The constructed network contained 21**5**  Supplementary Table 5
Genes (677): RP2 RPL35 PPP3CA NEK1 PISD PPP1R3B POLR3E NGRN TPD52L2 GLT1D1 GATA3 TMBIM6 PHC2 TBC1D10B HPS5 TMEM127 NUFIP2 CNPY3 FANCC ZFP62 MTG2 ZNF680 RPS4X RNF123 UBIAD1 GPD1L NSFL1C USP32 UBAP1 SPOPL YES1 RFFL ATOSB UBN1 ZNF510 TAF4B FLOT2 ZNF76 UBE2R2 TTLL3 PPP1R12A REXO4 ZNF860 G6PD R3HCC1 ZNF22 PPP2R5A DDX18 RPL7L1 KIF22 LATS2 ZSWIM6 IQGAP1 PTPRC PEX1 KLHL21 CILK1 GLOD4 TFE3 LRP10 SERINC1 RPL7A GGA3 PLXNA2 PLPPR2 SSNA1 STK25 GNPNAT1 TNFRSF10C SRSF10 VMP1 TNFRSF1A PTAFR ZNF623 ZNF225 TMEM87A RPS14 NDUFB7 TMEM229B MORC3 MNAT1 PAOX STX17 STK39 DYNC1LI2 STX7 XPO6 SUPT4H1 MTMR3 SLC16A3 NOP58 PINX1 PTCD3 ZNF529 TMEM237 PTEN MKNK1 TMX2 RPS21 ZAP70 MAP1LC3B2 DNAJC27 GABARAPL2 ZNF792 PDLIM7 GALNT7 PPP1R15B NUCLEOLIN KIAA0825 RAB5C ZNF782 CPEB4 LCK ZNF512B DIMT1 WAS H3-3B RALB SFXN1 RNF24 CD53 TOR1A RASSF2 WBP2 POLE3 IARS1 PIGO RAP1GAP2 DNM1L DHTKD1 MAP7D3 UBXN4 PACSIN2 WIPF2 RGS2 SCMH1 PTCH1 ZHX1 HHEX SCYL2 DGAT2 PGAP3 WDR45 VARS1 DOCK5 UNC13D TXN PRKAR1A GCA RAD21 SP4 PSEN1 KDM3B CEP290 TLR1 S1PR4 MYO1F TIPRL KIF27 PAM PRKACA SRGN SCPEP1 ZNF143 LUC7L3 PTPN12 RPL6 NAA16 GNB2 UCKL1 ZBTB40 CYP2U1 USP38 LRWD1 PPM1G POLR3GL PRKCB DCP2 GSK3B GLIPR1 KDM4B PHKA2 LAX1 CYRIB MARK3 RPL21 NTHL1 RHOG RGL2 URM1 PIP4K2B KIAA1191 RNF130 LARS2 XPR1 PAPOLA ETS1 TRIM37 RNF149 NUP54 CFAP97 FRAT1 OXCT1 NUP205 SUSD6 LBR LSG1 HEBP2 RPL30 NUAK2 WDFY3 LPAR5 VDR RSAD1 PRR14 BLTP3B NFAM1 MYO9B STAT3 ROCK1 NPEPL1 CAMK2G SIPA1L1 TCEAL3 SP3 TIMP2 PBX2 OSGIN2 SEMA4A RANBP6 TTC39B ZNF267 IL6R NUS1 OSBPL2 SHOC2 SOS2 WDR4 TMEM106B ZNF446 TALDO1 RNF145 TMEM59 ZRANB2 NUFIP1 SIKE1 DET1 CMTM6 FOXO3 RER1 SNU13 SLC25A37 OS9 S1PR1 CREB5 QSOX1 EXOSC2 RAB2A KCTD7 VPREB3 VMA12 TLCD2 EIF2B5 LMNB2 PLRG1 IARS2 ZNF749 SASH3 MED18 TMCO4 DCP1B KIAA0232 ZFP36L1 TMEM140 USP46 DENND5A RPL19 SLCO3A1 ITGAX FAM53C PSMD14 WDR48 SSB UXS1 CMTM1 RNF13 PGD RAD23B COG2 PSAP SORL1 RAB33A UBXN2B ZNF248 SLC7A6OS OSGEPL1 TLR4 PHOSPHO1 RAB11FIP3 TYK2 KRR1 LYSMD4 MLF2 MANSC1 C9orf78 KLHL2 DUSP1 RECK TRUB2 ZNF638 FOXO4 SUN2 TSPAN31 STRN4 UBE2A SIRPD UTY ZNF573 ZFYVE16 ULK1 TNIK HSDL2 S100P VNN2 THOC2 RNF19B DUS1L NBR1 HIBADH H1-2 NIF3L1 PA2G4 RPRD1A EXOG RAF1 STXBP2 PPIH STX3 PPM1A GAB1 HPS4 NCF2 LANCL2 ZNF765 OGG1 LRRC4 P4HTM COX10 ITGAM TRIP12 RCOR1 IMPDH1 ITGA5 DNTTIP1 NAP1L4 PRKACB TMEM18 MANBA GOLGA8B DNAJA3 ZNF786 ZNF14 RPS19 ZNF285 TOMM70 TSLIG3A NIPBL TENT4A CFLAR NFIL3 CXCR1 PIK3AP1 TBC1D22A DRG1 STAM2 NDUFA5 GATAD2B SNRPD2 FLII RPS4Y1 YWHAZ SSRP1 YPEL2 ZW10 SERPINA1 GDE1 TOR2A CYB5A TSPAN5 RABIF SF3B6 EDEM2 MKNK2 ZMYM1 IPO9 TMEM204 HNRNPA1 IFRD1 ZNF586 ELP1 PPP1R8 JARID2 SPI1 GMIP HEATR1 CEP63 CRK MBOAT7 CHMP3 MCCC2 SETD1B GIMAP6 MXD1 DDX3X MTLN MLKL ZDBF2 NSUN2 FPGS TBL1X KDM6B RPS27 RBM23 SNRNP35 UPF1 EXOSC10 USP9Y CCDC25 SULT1B1 STK16 VRK1 DOK1 ZNF707 UBA1 HSBP1 GAB2 FTSJ1 TMEM214 SUN1 RASGRP1 PRPS1 MIIP TFDP2 DPH2 PPP1R15A MAP3K11 ESF1 ZNF253 YIPF3 ADGRE3 NUP155 KDM4C PITPNA RPS11 KPNB1 SNX4 PURB FBXO42 NCOA1 SUMF1 ICE2 POLR2E ZNF408 RBM5 MAP3K2 CUL4B KDM7A PDK3 MARK2 PHF6 NMI RXRA ZNF441 KCMF1 CSF2RB DDX56 MED28 SLC8A1 MSRB2 PRRC2A FMNL1 COG6 HMGCR UTP4 RPL15 SIRPB1 TAF12 SKI RBBP7 EZR DPEP2 MRPL50 MAB21L3 CASS4 ITPRIP PLEKHM1 MAP2K3 FBRS LRP8 NCF4 ZNF785 ST6GAL1 TXLNG PPA1 NDUFAF4 FLOT1 SAMM50 CHIC1 SEC24C ZNF383 RPL17 REPS2 RPS27A ZNF672 ST6GALNAC3 CRY1 PIP4P2 PTBP3 ZNF45 TNIP1 RPS20 TUBB ZBTB24 TP53INP2 MBD6 ZER1 CARNMT1 RPL22 GGA2 ZNF746 IER3IP1 ZNF512 OSBPL11 SSBP1 KLF12 TCTN2 XPO4 SMC5 ZNF813 TMF1 PKN2 NPM1 MLH3 EXOSC9 TLE4 SNAP23 TM9SF2 NIT2 RPL18A SVIL STAT5B RAB7A CERT1 RPS12 VAV1 POLR2J SDCBP SNRPD3 SF3B3 TRIM16 MBP SSU72 PLXDC2 TIMM22 GIT2 SNX25 SNX18 GRB2 TMEM39B EXOC8 CCDC14 IPMK MRPL48 TIGD2 GPR160 SLC37A3 SLC38A6 MADD GOSR2 MOB3A DDX47 SRSF8 HNRNPK LYST SLC35A2 CXCR2 RABL2B PTP4A1 RPS7 FARSB RASSF5 FCGRT KLF7 DENND3 PDHB SAAL1 SLC43A2 MAN2A2 PRPF31 FBXO25 RUFY4 NFKBIA WWP1 RAB11FIP1 UTP18 YPEL3 MAP4K3 ZDHHC18 RASGRP4 TDP2 REXO1 CMTR2 SNRPD1 NUMB TGOLN2 MTMR6 FZD3 TNFAIP6 CHMP2A IL32 PRKX RHOH CYB5B YY1AP1 HACL1 RTN4 GALNT12 PCGF6 SLC19A1 WDR89 PNRC1 LASP1 FTL WDR26 HSPA1A ZNF33A PAK1IP1 G3BP1 SNX10 DOK3 USF1 USP12 MAPK1 CTBS VASP PPIF STX12 POMGNT1 SPAG9 SLAMF6 TDP1 DCAF13 RRM2B SLC36A1 PRKAB2 SLC6A6 WDR43 SLC39A1 TCF7 MRPS30 CCPG1 TM9SF3 DPF2 ZNF133 RB1CC1 PINK1 NUP160 SHISA5 PES1 NDEL1 SP1 KIF13A MAK16 RFX1 RRP1B GUF1 BRD3OS
